Paper: PMC12111851
Gene lists read by software from the paper's tables and supplementary files (Rummagene). Names were converted to human gene symbols, whatever the organism studied; row order is not kept.

Column: ijms-26-04885.nxml-Table_1-Gene
Genes (16): CYRIB FAM149A GLYAT GRK3 LINGO2 MAP3K7CL MGAT4C PCGF3 PHLDB1 QKI RAB23 RB1CC1 SOX6 TENM1 TINAG USP18
